Paper: PMC12749289
Source: Rummagene, which extracts columns of genes from supplementary tables. Genes are given as human symbols even where the study used another organism, and not in the table's order.

Column: 41598_2025_32676_MOESM1_ESM.docx-2-Target
Genes (7): CCL2 CDKN2A CRYAB CX3CL1 IFI27 IL1B IL6
